Source: Rummagene, which extracts columns of genes from supplementary tables. Genes are given as human symbols even where the study used another organism, and not in the table's order.

Genes (20): PIGR SEMA4A APBB3 MERTK HLA-DRB1 CX3CR1 HLA-DRA BST1 TMEM119 GPNMB CIDEB TREM2 HLA-DPA1 SECTM1 P2RY12 CAT FPR1 CD74 ITGB7 GPR183
Column: 12974_2025_3575_MOESM1_ESM.pdf-1-Target

Genes (1174): FOXRED2 GPT2 KANTR PIGK BRWD3 ZNF865 ACSL5 CCDC106 GPR180 GGCT GJA1 NKAP ZNF280D ZNF469 TAGLN MOSPD2 IGF1 TMUB2 PEAK3 USP36 SLC35A3 SOCS2 CD52 MYEF2 PDHA1 SHC3 C2CD2L FMR1 CTTN HUWE1 SH3BGRL2 SCAMP4 PALLD SEPTIN8 THBS1 EP400 TSPAN5 ANPEP SNX10 ENGASE RBM41 TM4SF19 NDUFS7 PLPP6 GPR84 SLC7A2 SMARCA4 ERRFI1 TNK2 GGA3 TPM1 COL4A2 QPCT KANK1 PEDS1-UBE2V1 ADAM15 SIGLEC14 RASGRP4 KDM6B CPE CSPG4 EHBP1L1 FOXO1 GPR68 RASA4 MID1 CORO1A NKRF GANC FRMD6 CRYBB1 WNT2B FAM171B GPR34 DCBLD1 LPGAT1 KDM6A ADAM23 ATP7A MMP7 SIGLEC1 CMC4 IDS IGBP1 HDGFL3 ZNF440 ACTA2 FBP1 ERCC6L KIAA1614 DYSF KIAA0040 IGFBP3 SIPA1 TMEM169 ARHGAP1 MEAK7 RNF128 ACE SH2B2 SLC22A5 SRXN1 MAP9 IGSF10 IL13RA1 ADK GATD3 SLC7A11 NOTCH2NLR CYP2S1 MATCAP1 RPS26 SEPTIN9 IGFLR1 CHM ZFYVE9 SNAPC2 SPOCK1 MDK ZNF112 MOB3A FHIP1A LRRC4 ENPP4 GBP1 PDZD11 CDKL5 ZIK1 TOMM20 PALM2AKAP2 GSTM1 SLC12A7 GPR82 AMIGO2 SYAP1 SLC35A4 SPP1 RCN3 P3H2 LFNG DNAH14 SLC12A2 FAHD2B CEP290 NDOR1 PTPN18 SKA2 RNASE1 EGR2 AKT3 IL7R ABCC1 RANGAP1 GALNT7 RIN1 TOR4A PHETA1 MOSPD1 PPFIA2 DDAH1 UPRT TLR5 GPRC5B PRPS2 ZYX ZNF674 JADE3 ARSK ARMCX5 PABPC5 MAN2C1 MAP1S RNF217 ELP2 TNFRSF21 ZNF311 ZNF44 SIGLEC11 CHCHD2 SIPA1L3 EPB41L1 SLC2A9 PIK3R5 CBFA2T3 CAPN2 BCAT1 ZC3H7B HSPA1A C1S TMCO6 CD300LB LRP5 LPAR5 MRTFA DIRAS1 MCTS1 DPP4 FYN ARL4C NDST2 MICAL2 MYO10 NBPF15 L3MBTL2 PLCB2 CDC42EP3 SLC35F2 ZNF671 ZNF331 GCLC GOLGA8O GYG2 SH3BP1 KCNQ1 TMC8 SRGAP2B SLC11A1 KLHL24 MNT UNC93B1 PARM1 IQCJ-SCHIP1 MPI IL2RG PPT2 FUNDC1 WDR19 TXNRD2 KLF10 ARHGAP42 PODXL ARHGAP21 SERF1A OCLN TCEAL9 PIK3CD PHF6 ZNF280C SEMA4A HEG1 KIF3B FASN PRSS53 APEX2 UPF3B ITGB7 RNF44 TBL1X GSPT2 SYDE2 PLS3 ACOT9 P3H4 ZNF888 TSPAN32 ENAH GPX8 PCDHA13 OTULINL ZNF300 VCF2 STON2 SLC2A1 PARP15 VSIR FZD6 PLK2 GK LRCH4 CDK5R1 LAMB1 PCDH18 ZNF619 ALOX5 NBEA PCDHA6 NUAK2 TRPC1 OBSL1 PIP5K1C SYNE3 SLC2A10 GPC6 LPP ZC4H2 FBXO25 MFNG FBXO32 SUCNR1 GPNMB ADAMTSL4 AMOT RCN2 HLA-DPA1 SECTM1 P4HA2 SCARF1 MGMT LAT2 ARFGEF3 TTYH3 ZFP28 TAF1 SSPN CACNA2D3 PARD3 IQGAP3 LMNA DENND4B HSPA2 GPRASP2 PHKA2 ITGB3 EHD3 SULT1A2 ARHGDIA RWDD2B FAM199X FZD1 STAB1 TPD52L2 ATP2A3 GRK2 COLEC12 AGR2 ZBTB20 DOK2 LRFN3 SYDE1 ZNF182 MGRN1 PBDC1 PTX3 COL4A1 C5AR2 TMX4 COLGALT2 JAG1 NCKAP1 ADAP1 DPY19L2 XIAP ARL10 PER1 GYS1 AASS SLC28A3 ZBED3 ECHDC3 ASIC1 PNPO RRAS2 NAV3 ARHGAP9 ZFP36 TECR FLT1 GNA11 KRABD4 GUCY1A2 PDE1B FLNB COG6 THNSL2 AMPD3 PCNX2 TEAD1 RBFOX2 GPC1 FNDC10 OLR1 PLCG1 CALHM2 ZFP36L2 SNTB2 SERINC2 FZD3 PRRG1 SCML2 REEP4 PYROXD2 TAPBP ARID4B MICU3 PBX1 MED14 KAZN IL1R1 ATP8B2 TCEANC MYLK THOC2 ACSL4 ZNF37A CNOT3 AMIGO1 SLC2A5 PLA2G4B ARL6 MAP4K3 TUSC3 PWP2 CXCL12 ACAP3 ELAPOR2 DUSP1 HLA-DQB1 FOLR2 DYRK3 ADAMTS6 GCOM1 S100A10 RAB7B TMEM45A SELPLG MSL3B PKIG ALG13 SLC46A1 SPAG1 PCDHA11 UCHL1 MLLT11 PDP2 SH3BGRL RBMX2 FCER1A CCL2 AFF3 MROH8 RTL5 MFGE8 MAP3K11 KRT8 APOE PDE3A ZNF408 IL4R FCGRT SSX2IP TREX1 ZNF717 F2RL3 CCDC80 LILRA5 MICAL1 SIRT6 SYTL4 TMEM47 ANKS1A CD83 EMILIN2 PALD1 SRA1 MREG BBX PAM RGPD1 TSPAN15 CFL2 AGAP9 OXCT1 MTMR1 LYPD1 RHOG DYNLT5 AP2A2 CD33 SPAG16 MS4A14 COMT ENTR1 DYNLT3 STAG2 SCPEP1 CFAP36 EML3 CAVIN1 SLITRK4 PSD3 BAIAP2 NES ITGB1 PERP TBX15 AKAP17A FPR3 MAN2B1 LOC102724023 FABP5 RPL39 BCLAF3 FBN1 CPS1 NDUFA1 NINJ1 CFH APBA2 CYFIP2 PTPRS ANKRD13D DNAJC18 IRF4 CLMP KRT18 TAFAZZIN SLC5A3 POTEF CLCN4 SRPX2 BRCC3 ADCY7 HLA-DPB1 RGS14 CLIC4 TNFRSF10A PTPRF P2RY6 PSMD10 TNFSF13 FBRSL1 CAMK2D ASB9 SLAIN1 TESC TMEM106B TICAM1 DCBLD2 CEP112 AHDC1 CSK PDCD4 STK26 LRP4 H2BC21 RRAGB PHYH EML2 ENG LEPR DENND3 NUCB2 PRMT2IP ZDHHC9 TCEAL4 CIDEB CMTM7 SUFU DKK3 ZNF462 KMT2D ZNF20 FAM219B RAB3IP CTPS2 GK5 ZNF836 MBTPS2 HSPB1 HOXB3 MTHFS FAT1 CTSH TJP1 RB1CC1 NRN1 PHLPP2 CMKLR1 MAST4 FZD7 PPP2R3A EP300 PCDHA12 DAGLB SREBF1 SNTB1 DIXDC1 FAM50B CDC27 MPEG1 TEF RPGR PTGER3 PATJ JAZF1 LENG8 ATF3 RABEP1 CAPN15 TMEM273 CD74 XPNPEP2 JAML ADA2 GOLGA8B PHGDH GAS6 OPTN TNFSF14 SEC16A MBOAT2 NOTCH1 CFD PLCB1 TNFSF12-TNFSF13 RREB1 NUBPL SPTBN1 SHTN1 PIN4 TGFBR3 HDAC8 DPYSL3 MMRN2 TAB3 CLU CIC CDKL1 RPGRIP1 ITGA3 MYRF PRDX4 ASAP2 SGCB HOXB7 IFT22 NCF4 NDN BBS1 TMTC3 ITGA11 PDE12 SERPINF1 CD4 COX7B PRKG1 HTATSF1 TAF9B DECR2 ZFYVE28 SGIP1 NAV2 CKAP4 FAM193A RIN3 GPSM1 S100Z ZNF703 RPP25 SIRAL2 FCN1 RIPOR1 SNX25 LOXL3 GOLM2 MYO9B TMEM132A SHE FBLIM1 DENND6B DDR1 RGCC MAP7D3 MXRA7 SNAPC1 DGKD CAT ZBTB33 GPRASP3 ZNF680 ATG4A TFRC NFIC HK3 GALNT14 SH3PXD2A S100B PTGER4 ASPNAT ZMIZ1 NCOR2 BRAT1 RAB34 CASK GUCY1A1 CYB5A ZNF43 MIS18BP1 LPAR2 RPL36A RHOU TLE1 NECTIN3 NDFIP2 SULF2 MORF4L2 PPFIBP1 ZNF185 LENG9 CAMTA2 TOB2 SVIL HS3ST1 RASGRP2 TPM2 SMYD3 TXN GPBAR1 AKNA SLC25A4 EIF1AX PTP4A3 TRABD C1GALT1C1 GRK4 CTSF MEIS1 MEGF9 ZXDB FN1 ARHGEF10L BICD1 ANKS6 GNA15 TFAP2C COXFA4L3 PFKFB3 KIF3A CMIP VMA21 TRIM2 TSC22D1 PSPN ENDOD1 ARMCX4 MIIP CHI3L1 PGRMC1 OFD1 PMFBP1 DLG4 CUL4B STPG1 RPGRIP1L MAGED1 CCSER1 PCDHGA10 TYMP PCDHA5 IL21R PTPRB MAST3 PLOD2 TNRC18 SARS2 NAP1L3 NXT2 ABCA5 RBX1 GCNT1 BMAL2 STRBP CD163L1 SLC33A2 FHL1 TMEM121B LONRF1 CSRP1 SDC1 RPL39L LCA5 CDKN2B REXO1 PGA5 PHF8 CSF1 LANCL1 RADX C1QC IL1RN RAI14 ZNF132 SERPINE1 RCN1 CST3 ANKH SEPTIN6 MPDZ EPN2 IDUA HDAC10 LILRA1 DTX4 PDGFB MBD6 ARHGEF1 MEIS2 ALDH16A1 TNFRSF12A ATRNL1 PROS1 RXRA MLXIP APMAP XK FSTL1 SCN1B SCAF1 ADAMTS15 TET1 LY75-CD302 LETM2 MIDEAS SLFN11 ARRDC4 SNRPN APBA1 FHL2 HLA-DRA F3 FERMT2 PTPN14 NAIP EFCAB13 ZNF154 LILRB1 PTPN23 NONO GAB2 PJA1 IFT81 MMGT1 USP11 MAP4K5 KLHL13 DBI PARD6B KLF12 RHBDF1 AGA PREX1 FCGR2B GALNT18 COMTD1 FUNDC2 ZNF700 CEP70 MYH10 CPD SLC38A1 SEMA3C DYNC2H1 ULBP2 GNL3L PPP1R9A NBPF3 WDR90 TSPAN14 DOCK3 SLC45A4 RGS16 COL23A1 PIGR TRANK1 HLA-DRB5 SKIDA1 FPR1 RPL36A-HNRNPH2 COLQ ADPRH SLC75A1 DNAH1 SCRN1 AMMECR1 PCNX3 NISCH ANXA3 ADD1 ASNS ADGRG6 ZNF844 HPGD ALDH1A2 TGM2 TMT1A PLEKHG3 ENO2 CCS MAGED2 SH3RF3 MYL9 TMEM80 DHX40 SPARC EMP1 EGF GRAMD4 PABIR2 DCSTAMP C1orf21 SLC38A12 MOB3B JAM3 MT1E GPR183 GPC4 PROSER3 PALS2 MAP3K9 NT5E REXO2 LY6G5B S1PR2 AOC3 RHOT2 SLC12A9 EXT1 DMD PAX8 TIMP3 SLC9A7 GNG11 FAM120C H2BC14 C1QA CTTNBP2 UACA PSAT1 STK32C SCIN TPCN1 RP2 CARD9 WASF1 DEF6 LMTK1 S100A4 UNC13D NRIP3 AQP9 TMEM150B ZNF81 MYO15B SLC39A6 RASSF1 PGA3 LTC4S TNS1 CRISPLD1 AK4 DHRSX TSPYL5 DDAH2 PCDHA10 PEX6 PFN2 EEPD1 ELK3 ARHGAP45 IQSEC1 PTP4A1 PPP1R16B SUSD6 MXD1 DAG1 PMAIP1 FSIP2 EPB41L5 MSR1 PCSK4 DUSP5 MEST MME KATNAL1 POTEI RARA IL1B ADAMTS2 TLR7 GOLGA8Q HLA-F ZNF75D FES SMOX TBKBP1 KIZ TLL1 COTL1 KIAA0825 GAS7 TNFSF4 GSTT2B PIR DLC1 TBC1D8B PARVA NAPRT INPP4A NUAK1 GALNT12 GMIP MIF4GD ZNF471 ADGRA2 COL4A5 ERBB4 ZBTB48 QNG1 ZNF763 ABCC10 WNK3 UAP1 PTPRG GNG12 GCNT2 NBDY SYT6 ARMCX3 PGGHG HCCS USP9X SNRNP25 MSANTD3 PIK3C2B SRCAP TSPAN6 SYNM RAP2C SEMA4D SMO ALDH5A1 PER3 SACS COL18A1 WASF3 LAPTM4B C1orf198 TMCC2 FAS QSOX1 FKBP7 TRAK1 SPHK2 KMT2B TGFB1 ZNF441 PML CRIPT ARHGEF10 ENOX2 SLC7A6 NCKAP5 MORC4 GKAP1 STC2 SH3BP2 TM7SF2 ROR1 LPL MACC1 DPP9 PNPLA4 ENO3 EFNB2 RAVER2 RGPD2 OCIAD2 STEEP1 ARHGAP27 EPHA2 IGF1R LRP1 SH3TC1 TUBB3 MCOLN2 PXYLP1 CALD1 GPR132 LAMC1 HOXB4 MAGEH1 APOC1 NBPF26 FAM43A TBC1D19 NAV1 TSPAN9 F2R BOK KIF4A ADAMTS10 ADD3 CYRIA RPS6KA3 SMARCA1 RHOBTB3 TMEM263 NDUFV3 NPIPA9 MS4A4A PHKA1 ZNF449 SH2D4A RAB3IL1 MEX3A PHLDA3 CCDC8 ULK3 SERF1B SLC9A6 ATP2B4 CLDN12 THBD IFT57 EME2 RORA CD14 SLC25A14 VCAN VCL LRRCC1 AKAP12 AP1S2 RUNX3 SGSM3 KLHL15 TRMT2A LONRF3 ARMCX2 ADAMDEC1 ZCRB1 SYNGR2 CACNA2D4 HTR2B SETD1A SDC4 RAB31 DGKZ ZMIZ2 APBB3 OCRL RASAL1 AP1B1 TMPRSS13 ZDBF2 MYO1B COASY IFNAR2-IL10RB ANXA6 B4GALT6 TTC33 CRIM1 TRPM2 PRUNE2 PMP22 FAT4 SPOCD1 MMP25 PRKCE FCAR EDN1 FLRT2 CLCN5 CPSF1 LAMP2 POGLUT2 FMNL1 PKD2 HLA-DRB1 CCDC85B BST1 TPST2 CLN3 SSH3
Column: 12974_2025_3575_MOESM2_ESM.xlsx-DEGs_MSvsHC_VEH-Differential_gene_expression_analysis_VEH_MS_iMGLs_vs_HC_iMGLs

Genes (138): PTPN14 MYH10 SERPINE1 PLS3 SMARCA1 H3C8 SLC37A3 TPM1 SHROOM4 SH3BP4 COL1A2 FBN1 FAT1 PCDHA11 ADAM12 MMP16 FRMD6 FHL1 AASS ATP8B2 MYL9 LMO7 APBB3 LAMB2 LILRB1 ZNF440 DDR2 NES IGSF3 CCDC80 STMN1 ZNF717 GPX3 SHROOM3 RAB11FIP5 SPAG1 TSPAN6 COL6A3 NBPF3 COL23A1 MEX3A CACNA2D3 MAP1A NAP1L3 COL4A2 KCNN4 PTPRS PWP2 ITGA3 EPN2 SLC38A1 ADGRG6 PPFIA2 ASNS BST1 EDIL3 SEMA4A DCBLD2 TAGLN ZNF280D FAM220A ZNF521 MEIS1 PDLIM1 UCHL1 ACTA2 GPC4 FLNB COL5A2 ZNF619 FN1 JAG1 FAT3 COL4A1 LILRA1 PLK2 ZNF700 TMEM154 AMOTL1 MID1 PARVA FPR3 RRM2 MLLT11 TSPYL5 DMD CPE SULF2 MFGE8 DSEL GPX8 JAM3 BMP1 CAT DBN1 QNG1 PCLAF DSP FAT4 CENPF ZNF185 CIDEB EPHA2 MYLK GPT2 HSPA2 RRAS2 RWDD2B GSTT2B OSBPL5 GJC1 LILRB4 HDGFL3 PODXL ACTG2 CACNA2D4 MAGED1 GOLGA8B WASF3 LAMC2 COL18A1 COL1A1 STC2 ZNF441 AKAP12 EFCAB13 CDCA7 TPM2 SPOCD1 LRP4 CDH11 STEAP1 SPTBN1 FBLIM1 LOXL2 FHL2 ERRFI1 AMIGO2
Column: 12974_2025_3575_MOESM2_ESM.xlsx-DEGs_MSvsHC_LPS-Differential_gene_expression_analysis_LPS_MS_iMGLs_vs_HC_iMGLs

Genes (94): JAM3 CIDEB COL23A1 MYLK MEIS1 COL4A1 MAGED1 FN1 GSTT2B HDGFL3 GPC4 SERPINE1 SMARCA1 ZNF700 COL18A1 JAG1 PPFIA2 RRAS2 QNG1 SLC38A1 MLLT11 ACTA2 FHL1 MYH10 ZNF440 ASNS GPT2 ZNF441 FLNB BST1 FBLIM1 PLS3 ADGRG6 LILRA1 PARVA NAP1L3 TAGLN FBN1 FAT4 ZNF280D EFCAB13 AKAP12 UCHL1 ITGA3 GOLGA8B FPR3 SULF2 PCDHA11 COL4A2 CAT TPM2 SPOCD1 MFGE8 PTPN14 ZNF619 CCDC80 STC2 HSPA2 SEMA4A SPAG1 ZNF185 FAT1 PWP2 AASS NBPF3 APBB3 MYL9 PLK2 WASF3 LRP4 TSPAN6 PODXL MID1 AMIGO2 PTPRS GPX8 EPN2 TPM1 SPTBN1 ZNF717 DMD ERRFI1 ATP8B2 DCBLD2 NES LILRB1 CACNA2D4 RWDD2B FHL2 EPHA2 FRMD6 TSPYL5 CPE CACNA2D3
Column: 12974_2025_3575_MOESM2_ESM.xlsx-Shared_DEGs_MSvsHC_VEH_and_LPS-Differential_gene_expression_analysis_Shared_DEGs_in_MS_iMGLs_vs_HC_iMGLs_under_VEH_and_LPS_conditions

Paper: PMC12577231
